Gene lists read by software from the paper's tables and supplementary files (Rummagene). Names were converted to human gene symbols, whatever the organism studied; row order is not kept.

Genes (735): AAMP, AARS2, ABCF1, ABHD14B, ACAP2, ACAT1, ACBD3, ACIN1, ACTB, ACTG1, ACTL6A, ACTL6B, ACTN1, ADAM19, ADAR, ADCY3, ADD1, ADGRV1, ADIPOR1, AEBP2, AGAP3, AGL, AGO1, AGO4, AGPAT3, AKAP13, AKAP8, ALDH7A1, AMOTL1, ANAPC11, ANKLE2, ANKRD12, ANKRD13A, ANKRD17, ANKRD28, ANKRD49, ANP32B, AP2A2, AP2M1, API5, APLP2, ARHGAP11B, ARHGAP5, ARHGEF28, ARID2, ARV1, ASAP1, ASCC3, ATAD5, ATF2, ATF6B, ATP11A, ATP13A3, ATP2A2, ATP6V1A, ATP6V1F, ATXN2L, AURKAIP1, AUTS2, B4GALT3, B9D1, BABAM1, BAG4, BANF1, BATF3, BCL2L1, BOD1, BRD8, BTBD6, C12orf57, C12orf75, C14orf132, C19orf44, C1orf35, C3orf18, C6orf89, CALR, CAPZB, CARM1, CARMIL1, CASC3, CASZ1, CBX3, CBX5, CCDC174, CCDC47, CCNB2, CCNL2, CCT5, CCT6A, CDC37, CDC42BPB, CDC73, CDCA2, CDCA7, CDIPT, CDK2, CDKN3, CDYL, CENPB, CFAP141, CHD4, CHD8, CHD9, CHEK2, CHMP4A, CIRBP, CIT, CLASP1, CLDND1, CLINT1, CLK3, CLPP, CLTA, CMPK1, CNN3, CNOT1, CNOT9, CNTN2, COG5, COL21A1, COMMD7, COMMD8, CORO2B, COX5A, CPSF3, CPSF6, CRB2, CREBBP, CRTC1, CSDE1, CSNK1E, CSNK1G2, CSNK2B, CST3, CTBP1, CTPS1, CUL4A, CYB5R3, CYBA, CYFIP2, CYRIB, CYTH3, CYYR1, DAB2IP, DAG1, DARS1, DBI, DCAF11, DCAF15, DCAF5, DCAF8, DCTN2, DDA1, DDX21, DDX23, DDX41, DDX42, DDX49, DDX56, DENND4B, DEPDC1, DFFA, DHCR24, DIDO1, DISP3, DNAAF9, DNAJB1, DNAJC14, DNM2, DPP10, DROSHA, DUSP23, DYNC1H1, EBF3, EDC3, EDEM2, EEF1B2, EEF1D, EFS, EGLN1, EHMT1, EIF2AK1, EIF2B3, EIF2S1, EIF2S2, EIF3A, EIF3B, EIF4A2, EIF4A3, EIF4B, EIF5, EIF5A, ELAVL1, ELP1, ENAH, ENO1, ENSA, ENTPD4, ENY2, EP400, EPB41, EPB41L2, EPB41L4B, EPC2, EPCAM, EPN1, ERF, ERLIN1, ESCO2, ESRRB, ETFA, EXOSC10, EYA3, FAM184B, FAM216A, FASN, FDFT1, FECH, FER1L5, FIP1L1, FKBP4, FKBP7, FLNB, FMNL2, FNBP1L, FOXJ2, FOXK1, FOXM1, FYCO1, FYN, FZR1, GABPA, GAMT, GAPDH, GET3, GGA2, GIGYF1, GIGYF2, GLG1, GLS, GLYR1, GMFB, GNB1, GNL2, GNL3L, GNPAT, GON4L, GOT1, GPD2, GPN3, GRB2, GSE1, GTPBP1, H1-0, H1-3, H2AC12, H2AC20, H2AC21, H2BC17, HAUS6, HCFC1, HDAC1, HDDC2, HECTD4, HES6, HGS, HIRIP3, HIVEP3, HMGN2, HMOX2, HNRNPA2B1, HNRNPC, HNRNPDL, HNRNPH1, HNRNPH3, HNRNPK, HNRNPL, HNRNPLL, HNRNPM, HNRNPU, HOMER2, HPCA, HSD17B12, HSP90AA1, HSP90AB1, HSP90B1, HSPA8, HSPA9, HUWE1, IARS1, IDH3A, IFI27L1, IFT122, IGFBPL1, IK, INO80, INPPL1, IP6K2, IPO5, ITGB1BP1, IVNS1ABP, JAG2, JARID2, JUND, JUP, KANSL3, KAT6A, KAT7, KCMF1, KCNB2, KCTD10, KCTD7, KDM2A, KDM4C, KIF1A, KIFC1, KLF13, KLHDC4, KMT2A, KMT2C, KMT2D, KNTC1, KPNA2, KPNB1, KRT8, LAMA3, LDLRAP1, LENG1, LETM1, LPIN2, LRPAP1, LRPPRC, LRRC7, LRRTM3, LSM3, LSR, LSS, LUC7L3, MACF1, MANEAL, MAP1B, MAP2K7, MAP4K4, MAP7D1, MAPK12, MAPK7, MAPK8, MAPK8IP2, MAST2, MAST4, MASTL, MBD2, MCM3, MCUR1, MDM4, MDN1, MED14, MFAP3, MFSD6, MIIP, MITD1, MKKS, MLLT6, MLST8, MOAP1, MORF4L1, MPDZ, MPRIP, MRPL40, MRPL42, MRPL45, MRPS2, MRPS27, MRPS33, MT2A, MTA1, MTBP, MTDH, MTG1, MTHFD2, MTMR3, MYBBP1A, MYBL2, MYCN, MYH9, MYO18B, MYO1D, NAA30, NAPRT, NARF, NCKAP1, NCOR1, NDUFA6, NDUFV2, NEIL3, NFAT5, NFX1, NFYA, NGRN, NMNAT2, NMT1, NOL9, NOLC1, NOMO2, NOP56, NR3C1, NSD2, NTPCR, NUCB2, NUDC, NUMA1, NUP205, NUP98, OGDH, ORAI2, OS9, OSBPL6, OTOG, OTUD6B, PA2G4, PAAF1, PABPC1, PABPC4, PACS2, PACSIN2, PAF1, PARN, PARVB, PATJ, PATZ1, PCNT, PCSK5, PCYOX1L, PDAP1, PDE2A, PDIA3, PDS5A, PEG10, PFN2, PHC1, PHF20, PHF3, PHIP, PHPT1, PHTF2, PIAS1, PIEZO2, PIN1, PIP5K1C, PITPNM2, PKD1, PLA2G6, PLXNA3, PLXNB3, PLXND1, PNN, PNP, POLR1C, POLR2A, POLR2J, POLRMT, PPFIA2, PPFIA3, PPIA, PPIB, PPM1B, PPP1CC, PPP1R10, PPP1R15B, PPP1R7, PPP1R9B, PPP2R1B, PPP6R2, PRDM2, PRDX2, PREX1, PRKAA2, PRKCSH, PRKDC, PRPF19, PRPF38B, PRPF4, PRPF6, PRPF8, PRRC2B, PRRT2, PRXL2A, PSMA7, PSMD10, PTBP1, PTK7, PTMA, PUS10, QRICH2, RAB11FIP4, RAB30, RAB31, RAB8A, RACK1, RAD23A, RALGAPA1, RANBP1, RANGAP1, RAPGEF1, RASA2, RASGEF1B, RB1CC1, RBFOX1, RBFOX3, RBM25, RBM33, RBM39, RBM5, RCC2, RELN, RFX2, RIMS2, RIOK1, RNF149, RNF157, RNF168, RNF38, RNF44, RNPEP, ROBO1, RPA2, RPL11, RPL13, RPL13A, RPL19, RPL22, RPL23A, RPL32, RPL37, RPL39, RPL6, RPS15, RPS15A, RPS23, RPS27A, RPS6KB2, RPS7, RRP12, RTCA, RTRAF, SAE1, SAFB, SALL2, SATB2, SBF2, SCAI, SCAMP1, SCD, SCYL1, SEC11C, SEC16A, SEC23IP, SELENOS, SENP5, SESN3, SET, SETD5, SF3A1, SF3B2, SF3B4, SFPQ, SFSWAP, SH3BGRL3, SH3BP2, SIK3, SIN3B, SINHCAF, SLC25A39, SLC35A4, SLC39A3, SLC43A3, SLC6A17, SLC6A9, SLC7A1, SLF2, SMAD5, SMARCA4, SMARCB1, SMARCC2, SMARCE1, SMC6, SMG5, SMNDC1, SNAPIN, SNRNP27, SNX19, SNX5, SON, SORBS1, SPAG5, SPC25, SPCS2, SPSB2, SPTAN1, SPTBN1, SPTBN2, SRBD1, SREBF2, SRPK1, SRSF10, SRSF3, STAG2, STAMBP, STARD3NL, STAT1, STAU1, STAU2, STIP1, STRN, STT3A, SUDS3, SULF2, SUPT6H, SYF2, SYNM, SYT9, SYTL1, SZT2, TADA2A, TAF1D, TAF4, TANC2, TBC1D14, TBC1D16, TCEA2, TET3, TEX264, TFB2M, TFE3, TGFB3, TGFBRAP1, THG1L, THOC5, THOP1, THRAP3, TIGAR, TIMCC, TIMELESS, TIMM10, TLN2, TM2D2, TM9SF1, TMEM183A, TMEM184B, TMEM234, TMEM9, TMSB10, TOB2, TOMM5, TOR1A, TP53, TPD52, TPM2, TPMT, TPX2, TRAPPC10, TRIM27, TRIOBP, TRIP12, TRMT10C, TRMT6, TSC2, TSLIG1, TSN, TSPAN13, TTC17, TTC7A, TTYH3, TUB, TUBA1A, TUBB6, TUBG1, TWF1, TXNL1, UBA1, UBA2, UBAP2L, UBE2O, UBE2Z, UBQLN1, UBR4, UBTD2, UGGT2, UMPS, UNC13A, UNC79, UPF1, UQCRH, USP14, USP2, USP22, USP48, USP5, USP7, UTP14A, VPS26C, VPS33A, VRK1, WAC, WASF1, WBP1L, WNK1, WSB1, XKR8, XPOT, XRCC6, YBX1, YTHDC1, YTHDF2, YWHAG, ZBED11, ZCCHC17, ZDHHC14, ZEB2, ZFX, ZFYVE27, ZMYM2, ZNF160, ZNF300, ZNF384, ZNF521, ZNF622, ZNFX1, ZNG1B, ZNG1E, ZNHIT1, ZNRF3, ZW10, ZZZ3
Column: pone.0180258.s004.xlsx-5RIP_-_targets-Gene
Caption: RBM5. Our group recently identified RBM5 targets using an endogenously RBM5-null SCLC cell line (**S1 Table**)  RBM5 and RBM10 RIP-Seq results.RNA expression levels of all genes examined in RBM5 and RBM10 RIP-Seq experiments. Gene expression quantification was performed using Cuffdiff v2.2.1; however, targets were identified using the inclusion criteria elaborated in the Materials and Methods section. Genes listed based on log2(fold-change) in expression, and then their value in the experimental RIP sample.(XLSX)  Click here for additional data file

Paper: PMC5491171
